Source: Rummagene, which extracts columns of genes from supplementary tables. Genes are given as human symbols even where the study used another organism, and not in the table's order.

Genes (125): ABCB1 ABCC3 ABL1 AKT2 AKT3 AMER1 APC ASXL1 ATM ATRX BCL2 BCOR BCORL1 BIRC3 BLM BRAF CACNA1E CALR CARD11 CBL CBLB CBLC CCND1 CD79B CDA CDKN2A CEBPA CREBBP CRLF2 CSF1R CSF3R CTLA4 CUX1 CYP2C19 CYP3A4 DDX41 DIS3 DKC1 DNAH9 DNMT3A EGFR ELANE EP300 ERCC1 ERG ETNK1 ETV6 EZH2 FAT1 FBXW7 FLT3 GATA1 GATA2 GATA3 GFI1 GNAS GSTM1 GSTP1 HAX1 HRAS ID3 IDH1 IDH2 IKZF1 IL7R JAK1 JAK2 JAK3 KDM6A KIT KMT2C KRAS MAP2K4 MAP3K7 MDM2 MEF2B MLH1 MPL MTHFR MYD88 NF1 NF2 NOTCH1 NOTCH2 NPM1 NQO1 NRAS NT5C2 NTRK1 NTRK2 PDGFRA PHF6 PIGA PIK3CA PRPF8 PTEN PTPN11 RAD21 RB1 RUNX1 SETBP1 SETD2 SF3B1 SH2B3 SMAD4 SMC1A SMC3 SRP72 SRSF2 STAG2 STAT3 STAT5A STAT5B SYK TCF3 TENT5C TERT TET2 TP53 TPMT TRAF3 U2AF1 WT1 XRCC1 ZRSR2
Column: CAM4-9-8457-s001.doc-1-Gene
Caption: hybridization capture chip (Roche NimbleGen) was used to capture 127 specific genes (Supplementary Table **S1**)  Supplementary Material  Click here for additional data file

Genes (7): ASXL1 CEBPA DNMT3A FLT3 NRAS RUNX1 TET2
Column: CAM4-9-8457-s001.doc-3-Mutation
Caption: hybridization capture chip (Roche NimbleGen) was used to capture 127 specific genes (Supplementary Table **S1**)  Supplementary Material  Click here for additional data file

Paper: PMC7666719
